Paper: PMC10119826
Source: Rummagene, which extracts columns of genes from supplementary tables. Genes are given as human symbols even where the study used another organism, and not in the table's order.

Column: 12877_2023_Article_3917.nxml--number
Caption: In this qualitative study, the interviews were conducted between March and June **2**  Demographic information of family caregivers (N = 7)F1F2F3F4F5F6F7
Genes (5): F7, F2, F3, ATP5PF, F5
